Source: Rummagene, which extracts columns of genes from supplementary tables. Genes are given as human symbols even where the study used another organism, and not in the table's order.

Genes (8): SP1 SP2 SP3 SP4 SP5 SP6 SP7 SP8
Column: dddt-19-3293.nxml-Table_2-Formula

Paper: PMC12047306
